Paper: PMC6534579
Source: Rummagene, which extracts columns of genes from supplementary tables. Genes are given as human symbols even where the study used another organism, and not in the table's order.

Column: 41598_2019_43924_MOESM3_ESM.xlsx-Supplementary_Table_2_Detailed-Unnamed_7
Caption: for visualizing the DGEs variation between tumor and normal tissues (Fig. 1C). In total, **2**  Supplementary Dataset 2
Genes (165): AADAC ACER2 ACSM3 ADH1C ADH7 ADTRP AGR3 AKR1B10 AKR1B15 AKR1C1 AKR7A3 AKR7L ALDH1A1 ALDH3A1 ALDOB ALKAL2 ANKRD22 ANO7 ANXA10 APLP1 AQP4 ARL14 ASB11 ATP4A ATP4B ATP8B1 AZGP1 C16orf89 C6orf58 CA2 CA9 CAPN8 CAPN9 CCKBR CHGA CHGB CHIA CKB CKMT2 CLDN18 CLIC6 CNTD1 COL2A1 CPA2 CTSE CWH43 CXCL17 CYP2C18 CYP2C8 CYP4X1 DAZ1 DMRTA1 DNER DUOX1 DUOX2 DUOXA2 ENPP5 EPN3 ERO1B ESRRG ETNPPL FAM177B FAM3D FBP2 FBXL13 FCGBP FGA FGD4 FGG FMO5 GC GCNT1 GET1 GHRL GKN1 GKN2 GLUL GPRC5C GUCA2B HDC HEPACAM2 HGD HMGCS2 HOMER2 HPGD IRX3 JCHAIN KCNE2 KCNJ16 KCNQ1 KLK11 KRT20 LIPF LIPH LRRC31 LTF LYPD6B MS4A8 MT1G MT1H MUC6 MUCL3 MYRIP ODAM OR10G4 OR4N2 ORM2 PBLD PDIA2 PDILT PGA3 PGC PHGR1 PIGR PIK3C2G PKIB PLAAT2 PLLP PPP1R36 PSCA PTGER3 PXMP2 RAB17 RAB26 RAB27B RAP1GAP RASSF6 RDH12 REG1A REG3A REP15 RNF128 SCGB2A1 SCNN1B SERPINA5 SH3GL2 SIGLEC11 SLC16A7 SLC1A2 SLC26A7 SLC28A2 SLC2A12 SLC60A1 SMIM11 SMIM24 SNTB1 SOX21 SST SSTR1 SULT1B1 SULT1C2 TCN1 TFF1 TFF2 TM4SF4 TMED6 TMEM161B TMEM171 TMPRSS2 TRIM50 TRIM73 TSPAN1 UGT2B15 VSIG1 VSIG2

Column: 41598_2019_43924_MOESM2_ESM.xlsx-Supplementary_Table_1_Detailed-Unnamed_7
Caption: Total **1**  Supplementary Dataset 1
Genes (64): AHNAK2 BCL2A1 C3 CCL18 CEMIP CHI3L1 CHN1 CHRDL2 CILP CLDN1 CLDN7 COL10A1 COL11A1 COL12A1 COL1A1 COL1A2 COL6A3 COL8A1 CRISPLD1 CTHRC1 CTSL CXCL13 CXCL8 CYP1B1 DPYSL3 FAP FN1 FNDC1 GAL GEM HOXC6 IGF2BP3 INHBA KRT6B MAGEA3 MAP3K20 MMP12 MMP9 NCOR2 NNMT NRXN3 PLA2G2A PLA2G7 PLEKHO1 RAB31 RARRES1 RGS16 SCRG1 SELE SERPINB5 SERPINE1 SFRP2 SFRP4 SPARC SPOCK1 SPP1 SULF1 SVIL THBS2 THBS4 THY1 TIMP1 TWIST1 UCHL1

Column: 41598_2019_Article_43924.nxml--Gene_Symbol
Caption: for visualizing the DGEs variation between tumor and normal tissues (Fig. 1C). In total, **2**  The top10 upregulated DEGs and downregulated DEGsFNDC1MAGEA3THBS4FAPHOXC6CCL18C3RARRES1COL8A1THBS2Gene_SymbolCHIAKRT20ATP4BGKN2CHGAATP4AKCNE2SSTGKN1PHGR1
Genes (20): ATP4A ATP4B C3 CCL18 CHGA CHIA COL8A1 FAP FNDC1 GKN1 GKN2 HOXC6 KCNE2 KRT20 MAGEA3 PHGR1 RARRES1 SST THBS2 THBS4
